Source: Rummagene, which extracts columns of genes from supplementary tables. Genes are given as human symbols even where the study used another organism, and not in the table's order.

Genes (488): ABCC8 ABR ACAN ACOXL ACTA1 ADD2 AGRN ALDH1A2 ALK ALX1 AMMECR1 AMOT ANK1 ANO1 APLNR ARB2A ARHGAP29 ARHGAP6 ARHGEF7 ASIC4 ASPG ASS1 ASTN2 ATOH1 ATP8B3 AUTS2 B3GAT1 BAMBI BCL11A BCL11B BCOR BMI1 BMP4 BMP6 BMP7 BMPER BNC1 BRINP2 BTNL9 BUB3 C14orf39 C1QL1 CA4 CACNA1A CACNA1C CACNA1H CACNA1I CACNA2D2 CACNG4 CADM1 CADM3 CALB2 CALY CAMK2N1 CAMTA1 CASZ1 CBFA2T3 CBLN2 CBX2 CBX8 CCBE1 CCDC8 CCKBR CCM2L CD40 CDC20B CDH23 CELF4 CELF5 CHAT CHST1 CHST8 CLMP CLYBL CNTFR COL13A1 COL18A1 COL1A1 COL23A1 COL26A1 COL27A1 COL2A1 COL4A2 COL4A6 COL5A1 CPEB1 CPXM1 CRABP1 CREB5 CRHR1 CRLF1 CRMP1 CRTAC1 CRYM CSMD1 CUX2 CXCL14 CXCR4 CYP19A1 CYP26A1 CYP26B1 CYP26C1 DAB1 DAB2IP DACT3 DGKG DGKK DIO3 DLG3 DLGAP4 DLK1 DLL3 DLX3 DLX4 DLX6 DMBX1 DMKN DMTN DNAH2 DNAJC22 DPF1 DPYSL2 DPYSL5 DSP DTX1 DUSP4 DYSF EBF2 EBF3 EBF4 ECEL1 EEF1A2 EFNB3 EGFLAM EHBP1 EML1 EMX1 EOMES EPHA10 EPHB2 EPHB3 EPS8L1 ESPN ESRRB ESRRG ETV5 EVX1 EYA2 FAM120B FBLN2 FBRSL1 FBXL16 FGF13 FGF8 FIBCD1 FLI1 FLT1 FN1 FOXA1 FOXC1 FOXC2 FOXF2 FOXL1 FOXP4 FRMD4A FRMPD1 FXYD6 GAD1 GATA2 GATA3 GATA4 GATA5 GATA6 GDF6 GFRA2 GMDS GNAS GNG8 GPC3 GPC4 GPM6B GPX8 GRAP2 GRID1 GRIK3 GRIK4 GRIK5 GRM4 GSX2 HAND1 HAND2 HCN4 HECW1 HES2 HES4 HEY2 HHEX HLA-B HLA-G HLX HMCN2 HMX1 HNF1B HOXB3 HOXB6 HOXB7 HOXB8 HS3ST3B1 HS6ST2 HSPA12A HTRA1 IDUA IGDCC3 IGF2 IGF2BP1 IGF2BP3 IGLON5 IGSF21 IHH IKZF1 INPPL1 INSRR IQSEC2 IQSEC3 IRX1 IRX2 IRX3 IRX4 IRX5 IRX6 ISL1 ISLR2 JCAD JPH2 JPH3 KALRN KAZN KCNC3 KCNG1 KCNH2 KCNJ4 KCNJ5 KCNMA1 KCNQ1 KCNQ2 KCP KIF1A KIF26A KIRREL2 KRT19 L1CAM LAMB1 LEF1 LHX1 LHX2 LHX4 LHX6 LHX8 LIN28A LIN28B LINGO1 LMO2 LMX1B LRMDA LRRC4B LRRN2 LTBP4 MACROD1 MAPT MAST1 MCC MCF2L MDFI MDGA1 MECOM MEGF6 MEIS1 MEIS2 MEIS3 METAP1D MNX1 MSI1 MSX1 MSX2 MT1G MYH6 MYO5B NAV2 NBPF20 NBPF8 NCAM1 NDRG4 NECAB2 NFATC1 NGEF NGFR NICOL1 NKAIN4 NKD2 NKX2-3 NKX2-5 NKX2-6 NKX2-8 NKX3-1 NPPB NR2F1 NR2F2 NR5A2 NR6A1 NRG2 NRP2 NRXN2 NSG1 NTF3 NTF4 NTM NTRK1 NTRK3 OLFM1 ONECUT1 OPCML OSR1 OTX1 OTX2 OVOL2 PAMR1 PAX1 PAX2 PAX3 PAX5 PAX6 PAX9 PCDH19 PCDHGB4 PCDHGB6 PCDHGB7 PCDHGC3 PDE1B PDE2A PDE4A PDGFRA PDIA6 PGM5 PHF21B PITX2 PKNOX2 PLCE1 PLEKHA6 PLEKHH1 PLXNA4 POU2F2 PPIE PPP1R1A PRDM16 PRDM6 PRDM8 PRKAG1 PRKAG2 PRKCZ PROM1 PROX1 PRRX1 PRRX2 PRSS16 PRTG PTCH1 PTH1R PTPN5 PTPRS RAB11FIP4 RAB37 RAI2 RANBP17 RAP1GAP RAP1GAP2 RARB RBBP7 RBFOX3 RBM20 RGMA RGS20 RIPK4 RNF220 ROBO3 ROR2 RSPO1 RSPO4 RSRC1 RTBDN RXRG RYR3 SALL1 SALL3 SAMD11 SATB2 SCAPER SCARF2 SCN5A SCRG1 SCUBE1 SDK2 SEMA5B SFRP1 SHANK1 SHANK2 SIM2 SIX1 SIX2 SLC12A5 SLC17A7 SLC18A2 SLC30A3 SLC8A2 SLC9A3 SLIT1 SLIT3 SMARCD3 SMOC1 SMUG1 SORCS2 SOX17 SOX3 SP5 SP6 SPEG SPON1 SPR SRCIN1 ST8SIA2 STC2 STK3 SYN2 SYT2 SYT7 TAFA4 TAL1 TBKBP1 TBR1 TBX1 TBX2 TBX20 TBX3 TBX4 TBX5 TCF21 TEAD1 TENM4 TFAP2A TFAP2C TGFA TJP1 TMPRSS2 TNC TNNI3 TNNT1 TNNT2 TP73 TRIM36 TRIM71 TROAP TSC22D3 TSPAN18 TSPAN9 TTC6 TTLL6 TWIST1 UNCX VAX1 VAX2 VCAN VENTX VSTM2L VWA5B1 WDR86 WFDC2 WLS WNT3 WNT5A XKR6 ZBTB16 ZBTB7C ZEB2 ZIC2 ZIC3 ZIC4 ZNF423 ZNF503 ZSCAN9
Column: NIHMS1653552-supplement-Table_S5.xlsx-Heart-TRIAGE
Caption: by these approaches across different tissue types reveals largely non-overlapping gene sets (Figure 4B; **Table S5**)

Genes (385): A1BG A1CF A2M A2ML1 A3GALT2 A4GNT AAAS AACS AADAC AADACL2 AADACL3 AADACL4 AADAT AAGAB AAK1 AAMDC AAMP AANAT AAR2 AARD AARS1 AARS2 AARSD1 AASDH AASDHPPT AASS AATF ABAT ABCA1 ABCA10 ABCA12 ABCA2 ABCA4 ABCA5 ABCA6 ABCA7 ABCA8 ABCA9 ABCB10 ABCB11 ABCB5 ABCB6 ABCB7 ABCB8 ABCB9 ABCC1 ABCC10 ABCC11 ABCC12 ABCC2 ABCC4 ABCC5 ABCC6 ABCC9 ABCD1 ABCD2 ABCD3 ABCD4 ABCE1 ABCF1 ABCF2 ABCF3 ABCG5 ABCG8 ABHD1 ABHD10 ABHD11 ABHD12 ABHD13 ABHD14A ABHD14A-ACY1 ABHD14B ABHD16A ABHD16B ABHD17A ABHD17B ABHD17C ABHD2 ABHD3 ABHD4 ABHD5 ABHD8 ABI1 ABI2 ABI3BP ABL1 ABL2 ABR ABRA ABRACL ABT1 ABTB1 ACHE ACSF2 ACTA1 ACTA2 ACTN2 ADAM15 ADAMTS16 AFAP1L2 AGRN ANK3 ANKH ANXA3 ARHGAP9 ARVCF ATP1B2 AUTS2 BAALC BCAS3 BMI1 BMP7 C3 CACNA1I CACNB3 CADM1 CADM4 CAMTA1 CASKIN1 CAST CBLN2 CCDC3 CCND1 CD8B CDC27 CDCA7L CDH1 CDH11 CHRD CLDN7 CLSTN1 CNTFR COCH COL1A1 COL2A1 COL8A1 COL9A1 COMMD3 COPZ2 COX6B2 CPNE2 CRABP1 CRB2 CREB5 CRIP2 CRLF1 CRYM CSMD1 CTSH CUL2 CYB5A CYFIP2 CYP19A1 DAB1 DACT3 DCC DEPDC5 DGKA DGKD DGKI DGKZ DHX8 DLG3 DLGAP4 DLK1 DOCK1 DOCK9 DPP7 DPYSL2 DPYSL3 DQX1 DST EBF4 ECHDC2 EHBP1 EHBP1L1 EPB41L1 EPB41L3 EPCAM EPS8L2 ESRP1 EXOC6 EYA2 FAM184A FBRSL1 FBXL16 FGFRL1 FOXA1 FOXA2 FSCN1 FYN FZD2 GAD1 GATA4 GLDC GLDN GNAS GPC1 GPC3 GPHN GSN H1-0 HAND1 HAND2 HES2 HFE HHEX HMCN2 HOOK1 HOXB2 HS6ST2 HSPA4L HTRA1 IGF2 IGFBP2 IGFBP3 IHH IKZF1 IL7 INPP5A INTS4 ISLR2 ITGA3 ITGA7 KANK1 KCNMA1 KLF5 LEF1 LHX1 LMTK1 LRBA LRMDA LRP2 LRRN4 LRRTM1 LTBP3 LTBP4 LYPD6B LYRM4 MACROD1 MAL2 MAN2A2 MAPRE2 MAPT MCAM MEF2C MEIS1 MEIS3 MEST MGLL MICAL2 MLLT3 MNX1 MPPED2 MST1 MTA3 MYO5B NAV1 NAV2 NBPF1 NBPF10 NBPF20 NBPF3 NBPF8 NBPF9 NDRG1 NDRG4 NID1 NID2 NKX2-5 NKX2-6 NKX3-1 NPDC1 NPIPB4 NPY NRP1 NRP2 NTMT1 NTRK3 OLFM1 OLFM2 OTX1 OTX2 OVOL2 PAX5 PCDH19 PCYT2 PDE1B PDE4DIP PDGFRA PFKFB3 PHKB PHLDB1 PKP4 PLAU PLCD1 PLCG2 PLEC PODXL PPFIBP2 PPP1R13B PPP2R3B PPP2R5C PRKAG2 PRKCH PRSS3 PRXL2C PTPRA PTPRM RAB11FIP4 RAB3IP RAMP2 RARB RARRES1 RASA4B RASL10B RDH13 RELN RFTN1 RFX2 RGS3 RHOU RIPPLY3 RNF157 RNF220 ROBO1 ROBO2 RSPO1 RYR2 RYR3 S100A10 SAG SAMD11 SATB1 SCAPER SCP2 SEC14L1 SEL1L3 SEMA6D SH3YL1 SHC2 SHD SLC30A3 SLC7A5 SLCO2A1 SLIT2 SMG6 SMTNL2 SND1 SPECC1 SPEG SPINT1 ST8SIA1 STAC SVIP TACSTD2 TANGO2 TBC1D1 TBX3 TGFA TGFBI TIMM23B TJP1 TLE1 TLE2 TMC5 TMEM106C TMEM54 TNFRSF19 TPD52L1 TRAPPC9 TSC22D3 TSPAN9 TTC3 TUBB4A TXNRD1 UBE2L3 URM1 VAT1L VGLL4 VOPP1 WFDC2 WNK4 WNT5A ZNF232
Column: NIHMS1653552-supplement-Table_S5.xlsx-Heart-FH
Caption: by these approaches across different tissue types reveals largely non-overlapping gene sets (Figure 4B; **Table S5**)

Genes (516): ABCC1 ABCG8 ABLIM1 ABLIM3 ACAA1 ACACB ACADSB ACAT1 ACMSD ACSL1 ACSM2A ACSM2B ACTB ACTN1 ACTN4 ADM ADRA1A AGT AGXT AKR1C1 ALAS1 ALDH1L1 ALDH3A2 ALDH8A1 ALDOB ANKRD10 ANXA11 AP2A2 AP2S1 APOA1 APOC2 APOL3 ARF6 ARG1 ARHGEF10L ARID1A ARID1B ARL4D ARRDC2 ARRDC3 ASB13 ASS1 ATF5 ATOH8 ATP1B1 ATP2B2 AUH B4GALT1 B4GALT5 BAIAP2 BANP BCAR1 BCL3 BCL6 BCL9L BCOR BHLHE40 BICRA BID BRD2 BSN BTG1 C4A C4BPB C8A C8B CAMK2D CAPN5 CBS CCDC85C CCNL1 CD81 CDC42EP1 CDC42EP4 CDH1 CDK5RAP2 CDKN1B CDO1 CEBPB CEBPD CEBPG CENPV CFLAR CHDH CHKA CIMAP1B CISH CITED2 CLDN1 CLDN5 CLIP1 CLMN CLU CMIP CNBP COL18A1 COL27A1 CORO2A CPB2 CPEB2 CPEB3 CPEB4 CPT1A CRCP CREB3L3 CROCC CRYL1 CSRNP1 CTDSP1 CTSB CXXC5 CYB5A CYP2D6 CYP2E1 CYP4F3 CYP8B1 DAP DDTL DHRS3 DHX8 DIP2B DMGDH DNAJB12 DNASE1L3 DPP9 DPYS DPYSL2 DUSP1 DUSP10 DUSP16 DUSP6 DYRK1A EAPP ECE1 ECHDC2 EEIG1 EFHD1 EFNA3 EGFR EGLN1 EIF5 ELL ELL2 ELOVL5 EPHB1 EPHX1 ERF ERGIC1 ERRFI1 ETFB ETS2 FABP1 FAH FAM107B FAM20A FAM20C FAM50B FASN FBP1 FBXO25 FBXO31 FBXW5 FEM1B FGL1 FKBP5 FLNB FMO5 FNDC4 FOSL2 FOXA1 FOXA3 FOXO1 FOXO3 FPGS FRAT1 FTCD FTH1 FTL FZD5 GADD45G GALNT2 GAPDH GATA4 GATA6 GCLC GHR GLDC GLYCTK GNG7 GOLPH3 GPAM GPC6 GPR137 GPRC5C GPT2 GRAMD4 GREM2 GSDMB GTF2E2 GTF2IRD2 GTF2IRD2B H3-3B H4C11 H6PD HAAO HABP2 HDC HDGF HEATR4 HES1 HEXIM2 HIPK2 HIVEP2 HLF HMGB1 HNRNPF HNRNPL HPD HS1BP3 HS6ST1 HSD11B1 HSD17B2 HSP90AA1 HSPA1A HSPB1 HSPD1 ID2 IDH2 IER2 IER5L IFFO2 IFITM1 IGFBP1 IGFBP4 IL15RA IL1R1 IL1R2 IL4R IL6R ING1 INHBC INSIG1 IRF2BP2 IRS1 IRS2 ITGA1 ITGB1 ITGB5 ITIH4 ITPK1 JCAD JOSD1 JUN JUNB KANK1 KCNJ8 KCTD21 KIAA1671 KLF11 KLF13 KLF15 KLF6 KLF9 KLHDC4 KLHL21 LDLR LEFTY1 LIPC LMNA LPGAT1 LPIN2 LRP1 LRP5 LRRC3 LSM4 LYSMD3 MACF1 MAF MAFB MAPKAPK2 MASP1 MAT1A MBNL2 MBP MEF2D MEGF9 MGAT1 MGAT4B MIDN MLPH MLXIP MNT MTHFS MTMR10 MTSS1 MTSS2 MYEOV MYL12A MYLK MYO18A N4BP2 N4BP2L1 NAMPT NAV2 NDST1 NDUFB9 NEK6 NFE2L2 NFIB NFIC NFIL3 NHERF2 NID1 NR1D1 NR1H4 NR2F2 NR3C1 NR4A2 NUAK1 NUDT16L1 NUPR1 ONECUT1 ORM2 P4HB PAH PALM2AKAP2 PANK1 PCBP1 PCK1 PCSK6 PDE4DIP PDXK PEMT PIGV PIK3R1 PIM3 PITPNC1 PLA2G6 PNRC1 POR PPARA PPARGC1A PPP1R3B PPP2R1B PPP2R5A PRKAG2 PROC PROX1 PROZ PSD4 PTMA PTP4A1 PTP4A2 PTPN1 PTPRF PTPRJ PTPRK PTS PVR RAB20 RAB33B RAB4A RAF1 RAPGEF1 RASA2 RBCK1 RBM38 RBM47 RBPMS RCAN1 RERE REXO1 RGS14 RGS3 RHOB RMND5A RNASE7 RNF152 ROCK2 RPH3AL RREB1 RXRA SALL1 SAP25 SAR1B SCARB1 SCARB2 SDC1 SDC4 SDCCAG8 SDS SEMA4B SERBP1 SERPINA1 SERPINA10 SERTAD1 SH2B3 SH3BP2 SH3BP4 SHB SHMT1 SHROOM3 SIAH2 SIRT5 SKI SLC10A1 SLC12A7 SLC13A5 SLC1A1 SLC22A1 SLC22A23 SLC22A7 SLC23A2 SLC25A15 SLC25A25 SLC25A30 SLC25A33 SLC25A42 SLC35B4 SLC35C1 SLC39A14 SLC40A1 SLC50A1 SLC66A2 SLC6A1 SLC7A2 SLCO2B1 SMAD3 SMAD7 SORBS1 SORBS2 SORD SORL1 SPEN SPTBN1 SQSTM1 SRA1 SREBF1 SRF SS18L1 SSH1 SSR1 ST6GAL1 STARD10 STBD1 STIM1 STK24 SYNPO TARBP1 TAT TBC1D14 TBC1D16 TBC1D22A TBC1D2B TBCC TEF TGIF1 TGM2 THRB TMBIM1 TMEM123 TMEM140 TMEM17 TMEM176B TMEM45A TMEM53 TNFRSF1A TNFRSF1B TNRC18 TOB1 TOB2 TOLLIP TP53INP1 TPST1 TRIB1 TRIM69 TRIM8 TSHZ1 TSKU TSPAN9 TTYH3 UBC UBE2D3 UGT1A3 UPB1 UQCRQ USP12 USP3 USPL1 VAMP2 VAV2 VDAC1 VEGFA VPS37A WWC1 XBP1 ZBTB10 ZBTB16 ZBTB25 ZBTB7A ZBTB7B ZC3H4 ZCCHC14 ZCCHC2 ZCCHC24 ZFAND5 ZFAT ZFHX3 ZFP36 ZFP36L1 ZFPM1 ZMIZ1 ZMYND8 ZNF217 ZNF395 ZNF592
Column: NIHMS1653552-supplement-Table_S5.xlsx-Heart-SE
Caption: by these approaches across different tissue types reveals largely non-overlapping gene sets (Figure 4B; **Table S5**)

Genes (518): ABHD17B ACBD5 ACTR3 ADAMTS1 ADAMTS12 ADCY8 ADM AGPAT1 AIRIM AKT1S1 ALCAM ALDOA ALG5 ALOXE3 AMD1 AMOT ANG ANKMY2 ANKRD17 ANO6 ANP32A AP4S1 AP5M1 APLNR ARHGAP11B ARHGAP42 ARHGAP6 ARHGEF2 ARID1A ARID5B ASH1L ASH2L ATF4 ATP2B4 ATXN7L3B BAMBI BCOR BCR BET1L BICD1 BMP2 BMP4 BMP5 BMPER BMPR2 BOC BPNT2 BRD2 C6orf62 CA14 CAND1 CBLB CBX3 CBX5 CCND2 CCNG2 CCNI CD164 CD2AP CDC42SE1 CDC50A CDCA3 CDH11 CDH2 CDK1 CDK6 CEP170 CFL1 CGNL1 CHD2 CHD9 CHST11 CITED2 CKS2 CLASP1 CLK1 CNN2 COG4 COL4A6 CPEB4 CRABP2 CREBZF CSNK1A1 CTNNA2 CTNNB1 CTNND1 CUL4B CXCR4 CXXC5 CYP26A1 DBF4 DCAF16 DCAF6 DDIT4 DDX17 DDX3X DDX5 DDX6 DGKI DHRS3 DIPK2A DLC1 DSE DSTN DUSP4 DUSP5 EBF2 EDNRB EFCAB11 EFNA1 EFNB1 EIF4A2 EIF4G2 ELOVL6 EPHA7 EPHB3 EPM2AIP1 ETF1 ETV1 EWSR1 EXOC8 EXT1 EXTL2 FAM76B FAT1 FAT4 FBN2 FBXO5 FBXW7 FEM1B FEM1C FGD6 FGF10 FGFR1 FKBP3 FLNC FLRT2 FLT1 FN1 FRAS1 FRMD6 FSCN1 FUS FZD1 FZD2 FZD5 FZD7 GAD1 GAPDH GART GATA3 GATA4 GATA6 GBA2 GCNT2 GDI2 GJA1 GOLIM4 GOLPH3 GPBP1 GPBP1L1 GPC6 GPRC5C GSE1 GSK3B GUCD1 GULP1 H1-0 H2AC15 H2AC6 H2BC11 H2BC13 H2BC21 H3C12 H3C15 H3C7 H3C8 H4C14 HAND1 HAND2 HAPLN1 HBP1 HES1 HES7 HEXB HEY1 HIVEP2 HMGA2 HMGB1 HMGB2 HNRNPA0 HNRNPA2B1 HNRNPC HNRNPD HNRNPF HNRNPH1 HNRNPH3 HNRNPK HNRNPLL HNRNPR HOMER1 HS3ST3A1 HS3ST3B1 HS6ST2 HSP90AB1 HSP90B1 HSPA5 HSPA8 HSPD1 HUWE1 ICAM5 ID1 IER2 IGF2BP1 IGF2BP3 IKBIP ING1 INTS7 IRX5 ISL1 ITGB8 IVNS1ABP JAG1 JARID2 JMY JPH2 JUN KARS1 KAZN KCNC3 KCNN2 KDM6B KDR KHDRBS1 KIF5B KLF3 KLHL28 KRT18 LAPTM4A LAPTM4B LASP1 LBH LHFPL2 LIN28A LIN28B LMO3 LMO4 LNP1 LNPEP LRATD2 LRBA LRFN5 LRIG3 LRRC1 LRRC63 LRRN4 LUC7L2 LYRM1 MACROD2 MAGI1 MAML3 MAN1A2 MAP3K12 MARCKS MAT2B MATR3 MBTD1 MCF2L2 MCL1 MCM7 MEIS1 MEIS2 METTL4 MEX3A MID1IP1 MIER1 MLEC MLLT3 MMP16 MPPED2 MRPL36 MRPS30 MSX2 MYC MYL6B MYOCD NAA50 NBPF10 NEDD9 NEO1 NFE2L1 NFE2L2 NFYA NKX2-5 NKX2-6 NLGN1 NOA1 NPAT NR4A3 NREP NRG1 NRP2 NRXN3 NTF3 NUDT4 OGA OIP5 OTX2 PAICS PAN3 PANK2 PAWR PBX1 PBX3 PCDH17 PCDH7 PDE4DIP PDGFRA PELO PFN1 PFN2 PIK3R3 PJA2 PKDCC PKM PKN2 PLEKHG3 PLK2 PLXDC2 PMAIP1 PNRC1 PPP1R10 PPP1R12A PPP1R13L PPP1R15B PPP1R7 PPP3CA PPP3R1 PRADC1 PRCP PRDM1 PRKDC PROSER1 PROX1 PRPF38B PRPF40A PRR3 PSMB1 PSMB3 PSME4 PTEN PTGES3 PTPN13 PTPRG RAB10 RAB34 RABGGTB RAI1 RALY RALYL RARB RASSF10 RBBP6 RBM10 RBM20 RBM24 RBM26 RBM39 RBM4 RBPMS RCOR1 RFX3 RGL2 RHOBTB3 RNF146 ROBO1 ROBO2 RPAIN RPL12 RPL15 RPL39 RPL41 RPL9 RPRD2 RPS12 RPS6 RTN4 RUMY1 RUMY2 RUMY3 RUNX1T1 SAFB SALL1 SALL4 SAP30 SATB1 SBDS SC5D SCD SEMA6D SERBP1 SERPINH1 SETBP1 SETD5 SFMBT2 SFPQ SFRP1 SH3GLB1 SH3RF2 SHC1 SHISA2 SIX4 SKA2 SLC16A1 SLC16A2 SLC2A3 SLC38A1 SLC38A2 SLC40A1 SLIT2 SMAD6 SMAD7 SMARCC1 SMC4 SNAI2 SNX5 SOCS2 SORD SOX11 SOX4 SOX5 SPRED1 SPTBN1 SRF SRRM2 SRSF1 SRSF3 STAG2 STT3B SUGT1 TAF11 TAF1D TBCC TBX20 TBX3 TCF7L2 TCP1 TENM4 TENT5A TET1 TGFB2 TGIF1 TGS1 THAP2 TIPARP TLE1 TLE3 TMEM100 TMEM135 TMEM165 TMEM185A TMPO TNRC18 TNRC6B TOB2 TPM1 TRA2A TRA2B TRERF1 TRIB2 TRIM59 TRIP12 TSC22D1 TSC22D2 TSLIG1 TUBB TUBB2B TWIST1 TXNDC12 TXNDC9 TXNIP TZMP1 U2AF2 UBE2D3 UBE2H UGP2 UNC5C USP1 USP38 USP9X VASP VCAN VEGFA VPS35 VRTN VSNL1 WASF1 WASL WLS WNT5A WRAP53 WTAP XPO1 YME1L1 ZBTB5 ZC3H4 ZCCHC3 ZFP36L1 ZFP36L2 ZIC3 ZKSCAN2 ZMYM3 ZNF436 ZNF462 ZNF503 ZNF668 ZNF813 ZNF827
Column: NIHMS1653552-supplement-Table_S5.xlsx-Heart-H3K4me3
Caption: by these approaches across different tissue types reveals largely non-overlapping gene sets (Figure 4B; **Table S5**)

Genes (681): ABCC8 ABLIM2 ABR ACTL6B ACTR5 ADAM33 ADARB2 ADCY1 ADCY5 ADCYAP1R1 ADD2 ADGRA1 ADGRB1 ADGRB2 ADORA1 ADRA1B AFF3 AGAP2 AGRN ALK ALX4 AMMECR1 ANK1 APC2 AQP5 ARB2A ARHGEF7 ARX ASCL1 ASCL2 ASIC1 ASIC2 ASIC4 ASPNAT ASS1 ASTN1 ASTN2 ATOH8 ATP1A3 ATP2B2 ATP8A2 AUTS2 B3GAT1 B4GALNT1 BCAN BCL11A BCL11B BCOR BEGAIN BHLHE41 BMI1 BMP6 BMP7 BRINP2 BRSK2 BTNL9 BUB3 C11orf96 C14orf132 C1QA C1QB C1QC C1QL1 C1QL2 C1QL4 C1orf94 CA4 CABP7 CACNA1A CACNA1B CACNA1C CACNA1E CACNA1G CACNA1H CACNA1I CACNA2D2 CACNA2D3 CACNG2 CACNG4 CACNG7 CACNG8 CADM1 CADM3 CADPS CALB2 CALY CAMK1G CAMK2B CAMK2N1 CAMKV CAMTA1 CASZ1 CBFA2T3 CBLN1 CBX2 CBX4 CBX8 CCDC184 CCDC8 CCM2L CDH22 CDH4 CDK5R2 CDKN2A CELF2 CELF4 CELF5 CHD5 CHRDL1 CHRM1 CHST1 CHST8 CIMIP2C CITED1 CNPY1 CNR1 CNTFR CNTN2 COL20A1 COL2A1 COL4A2 CORO2B CPLX1 CPLX2 CPXM1 CRABP1 CREB5 CRHR1 CRMP1 CRTAC1 CRYM CSMD2 CTNNA2 CUX2 CXCL14 CXCR4 CYP26B1 DAB2IP DCX DDAH1 DDN DIPK1C DISP3 DLG3 DLGAP3 DLGAP4 DLL1 DLL3 DLL4 DLX1 DLX2 DLX5 DLX6 DMRTA2 DMTN DNER DPF1 DPYSL2 DPYSL5 DRAXIN DRC5 DRD1 DRD2 DSCAML1 DTX1 DUSP4 EBF1 EBF3 EBF4 ECEL1 EEF1A2 EFNB1 EFNB3 EHBP1 ELAVL2 ELAVL4 ELFN2 ELMOD1 ELOVL2 EML1 EMX1 EMX2 EOMES EPHA10 EPHA8 EPHB2 ERC2 ESPN ETV5 EYA2 FAIM2 FAM120B FAM124A FAM43B FBXL16 FEZF1 FEZF2 FGF13 FGFR3 FHOD3 FIBCD1 FLI1 FLT1 FOXB1 FOXC1 FOXC2 FOXF2 FOXG1 FOXN4 FOXO6 FOXP4 FRMD4A FRMPD1 FXYD6 FZD2 GABBR2 GABRD GAD1 GAD2 GADD45G GALNT14 GALNT16 GALNT18 GALNT9 GAP43 GATA2 GATM GBX2 GLI2 GLI3 GMDS GNAL GNAO1 GNAS GNG8 GP1BB GPM6B GPR12 GPR153 GRID1 GRIK3 GRIK4 GRIK5 GRIN1 GRIN2C GRM4 GSG1L GSX1 GSX2 H2AC25 HAPLN2 HCK HCN4 HECW1 HELT HES1 HES4 HES5 HLA-G HMX1 HPCA HPCAL4 HS3ST4 HS6ST2 HSF4 HSPA12A HTRA1 HYDIN IDUA IGDCC3 IGDCC4 IGF2 IGF2BP1 IGF2BP3 IGFBP5 IGFBPL1 IGLON5 IGSF21 IGSF9B IL17RD ILDR2 INA INHBB INPPL1 INS-IGF2 INSM1 INSYN1 IQSEC1 IQSEC3 IRX1 ISL1 ISLR2 ITGB2 JAKMIP1 JPH3 KALRN KAZN KCNA1 KCNA2 KCNA5 KCNA6 KCNB1 KCNC1 KCND3 KCNF1 KCNG1 KCNH2 KCNH3 KCNIP1 KCNJ10 KCNJ4 KCNK10 KCNK3 KCNK9 KCNN1 KCNN3 KCNQ1 KCNQ2 KCNQ3 KCNT1 KIF1A KIF26A KIF5C KIRREL2 KIRREL3 KLHDC8A KNDC1 L1CAM LAMP5 LEF1 LHFPL3 LHX2 LHX6 LHX8 LINGO1 LINGO3 LMF1 LMO1 LMO2 LRFN2 LRRC4B LRRN2 LTBP4 LY6H MACROD1 MAFB MAMLD1 MAP1B MAP6 MAPK8IP2 MAPT MAST1 MCF2L MDFI MDGA1 MEGF11 MEIS1 MEIS2 MEIS3 METAP1D MFNG MGAT5B MLC1 MMEL1 MMP25 MN1 MPP2 MPPED1 MSI1 MSX1 MT1F MT3 MTMR9 MXI1 MYT1 MYT1L NAT16 NAV2 NBEA NCAM1 NCAN NDRG4 NECAB2 NECTIN1 NELL1 NES NEURL1 NEUROD2 NEUROG1 NEUROG2 NFASC NFIA NFIB NFIC NFIX NGEF NGFR NICOL1 NKAIN4 NKD2 NKX2-1 NKX2-2 NKX2-3 NMNAT2 NOS1 NOS1AP NOVA2 NPAS1 NPTX2 NPTXR NR2E1 NR2F1 NR2F2 NR4A2 NRCAM NRG2 NRGN NRN1 NRXN2 NRXN3 NTM NTN1 NTNG2 NTRK1 NTRK2 NTRK3 NTSR1 NXPH1 NXPH4 OLFM1 OLFM2 OLIG1 OLIG2 ONECUT2 OPCML OTX1 OTX2 PAK3 PAX6 PCBP3 PCDH1 PCDH19 PCDH8 PCDHGA1 PCDHGA10 PCDHGA11 PCDHGA12 PCDHGA2 PCDHGA3 PCDHGA5 PCDHGA6 PCDHGA7 PCDHGA8 PCDHGB1 PCDHGB2 PCDHGB4 PCDHGB6 PCDHGB7 PCDHGC3 PCDHGC4 PCSK1N PDE10A PDE1B PDE1C PDE2A PDE4A PDGFB PDGFRA PDIA6 PDYN PDZD4 PEBP4 PGBD5 PHACTR1 PHACTR3 PHF21B PHF24 PKNOX2 PLCE1 PLCH2 PLXNA4 PLXNC1 POU2F2 POU3F2 POU3F3 POU3F4 PPIE PPP1R1A PPP1R1B PPP2R2C PRDM16 PRDM8 PRKAG1 PRKCG PRKCZ PRMT8 PROX1 PRPH PRRT4 PRRX1 PSD PSD2 PTPN5 PTPRN PTPRN2 PTPRS PVALB QSOX2 RAB11FIP4 RAI1 RAI2 RAP1GAP RASGEF1A RASGRF1 RBFOX1 RBFOX3 REEP1 RFX4 RGMA RGS20 RHCG RHPN1 RIMS4 RING1 RNF220 ROBO3 RPH3A RTN4RL1 RTN4RL2 RUNDC3A RXRG SALL1 SALL3 SATB2 SCAPER SCARF2 SCD5 SCGN SCN3B SCN4B SCRG1 SCRT2 SCUBE1 SDK2 SEMA5B SERTAD4 SEZ6 SEZ6L SFRP1 SFRP2 SH3RF3 SHANK1 SHANK2 SHANK3 SHISA7 SHTN1 SIX3 SKOR1 SLC12A5 SLC17A7 SLC1A2 SLC32A1 SLC60A1 SLC6A1 SLC6A11 SLC6A12 SLC6A17 SLC8A2 SLC8A3 SLC9A3 SLIT1 SMARCD3 SMOC1 SMPD3 SMUG1 SNCB SOBP SORCS2 SORCS3 SOX11 SOX14 SOX17 SOX18 SOX2 SOX21 SOX3 SOX7 SOX8 SOX9 SP5 SP8 SP9 SPEG SPOCK1 SPR SPTBN4 SRRM3 SRRM4 SST ST8SIA2 ST8SIA5 STMN2 SULT4A1 SYBU SYNDIG1L SYNPR SYT13 SYT2 SYT5 SYT6 SYT7 TAFA5 TAL1 TBKBP1 TBR1 TBX1 TBX18 TBX2 TBX3 TCF20 TEAD1 TENM4 TFAP2C TJP1 TLCD3B TMC2 TMEM132C TMEM132E TMEM163 TMEM179 TMEM200C TMEM59L TNC TNR TOX2 TRH TRIM36 TRIM67 TROAP TSC22D3 TSHZ3 TSPAN11 TSPAN18 TSPAN7 TSPAN9 TTBK1 TTC28 TTYH1 TUBB2B UBE2QL1 UNC13A UNC5A UNC5B VAX1 VAX2 VSTM2B VSTM2L WDR86 WLS WNK2 WNT3 WNT5A WNT7A WNT7B WSCD1 XKR6 ZBTB16 ZBTB7C ZCCHC12 ZDHHC22 ZEB2 ZFHX3 ZFHX4 ZIC2 ZIC4 ZIC5 ZMIZ1 ZNF423 ZNF503 ZNF536 ZSCAN9
Column: NIHMS1653552-supplement-Table_S5.xlsx-Brain-TRIAGE
Caption: by these approaches across different tissue types reveals largely non-overlapping gene sets (Figure 4B; **Table S5**)

Genes (684): ABL1 ABLIM1 ABLIM2 ABLIM3 ABR ABTB2 ADARB2 ADCY1 ADCY2 ADCY5 ADCYAP1R1 ADGRB1 ADGRL2 ADGRL3 AFAP1 AFF3 AGAP1 AGAP2 AGAP3 AGPAT4 AGRN AKAP6 ALCAM ALPL AMPH ANK2 ANKS1B APBA1 APBA2 APBB2 ARHGEF3 ARHGEF4 ARID1B ARNT2 ASIC2 ASS1 ASTN1 ASTN2 ATCAY ATP11A ATP8A2 ATP9B ATRNL1 ATXN1 ATXN7L1 AUTS2 BABAM2 BACH2 BBS9 BCAS3 BCL11B BICDL1 BMP7 BRINP1 C3 CA10 CACHD1 CACNA1A CACNA1B CACNA1C CACNA1E CACNA1H CACNA2D2 CACNA2D3 CACNG2 CACNG3 CADM1 CADM2 CADPS CALB2 CALN1 CAMK1D CAMK2B CAMTA1 CBFA2T3 CCDC3 CCND3 CCNY CDH13 CDH22 CDH4 CDIN1 CDK14 CDKAL1 CDYL CELF2 CELF4 CELF5 CHCHD6 CHD5 CHL1 CHMP4B CHN1 CHN2 CHST11 CHURC1-FNTB CLASP1 CLSTN2 CMIP CMSS1 CNTN1 CNTNAP2 CNTNAP4 CNTNAP5 COL4A1 COL4A2 COLEC12 CORO2B COTL1 CPE CPLX1 CPLX2 CPNE4 CPNE5 CRABP1 CREB5 CRMP1 CRYL1 CRYM CSF1R CSMD2 CTIF CTNNA1 CTNNA2 CTNND2 CUX1 CUX2 DAB1 DAB2IP DAPK1 DCC DCLK1 DCLK2 DDAH1 DENND1A DLG2 DLGAP1 DLGAP4 DLX6 DNAJC6 DNER DOCK1 DOCK3 DOCK4 DOCK9 DPP10 DPP6 DPYSL2 DPYSL3 DPYSL5 DRD2 DSCAM DSCAML1 DST DTNA DTX1 DYM DYNC1I1 EBF1 EBF4 EEF1A2 EEFSEC EFHD1 EGFR EHBP1 ELAVL2 ELAVL4 ELFN2 ELMO1 ELP4 ENOX1 EPAS1 EPB41 EPB41L1 EPB41L3 EPHA3 EPHA4 EPHB1 EPHB2 ERBB4 ERC1 ERC2 ETS1 ETV5 EXOC4 EXOC6B EYA2 FAF1 FAM107B FAM222A FARP1 FARS2 FAT3 FBXL7 FBXW4 FGF12 FGF14 FGFR2 FHOD3 FIGN FLT1 FMNL2 FOXN3 FOXP1 FOXP2 FOXP4 FRMD4A FTO GAB2 GABBR2 GABRA5 GAD1 GAD2 GALNT14 GALNT17 GALNT18 GAS7 GCOM1 GDPD5 GLI2 GLI3 GLIS3 GLUD1 GMDS GNAL GNAS GNG7 GOLGA7B GPC6 GPD1L GPM6A GRB10 GRIA1 GRID1 GRIK2 GRIK3 GRIK4 GRIN1 GRIN2D GRK5 GRM4 GSG1L HCN2 HDAC9 HECW1 HIBADH HIPK2 HIVEP3 HMGB1 HPCAL1 HS3ST4 HSPA12A HTRA1 IGF1R IGF2 IGFBP7 IGSF11 IGSF21 INA INPP5A INPP5D IQSEC1 IQSEC3 ITGB2 JAK1 JAKMIP1 JARID2 JAZF1 JPH3 KALRN KANK1 KAZN KCNB1 KCNB2 KCND3 KCNIP1 KCNIP4 KCNN3 KCNQ3 KCNT1 KCTD1 KDM4B KIF1A KIF21B KIF26B KIF5C KIRREL3 KIT KLF13 KLHDC8A L1CAM LAPTM5 LARGE1 LDB2 LDLRAD3 LDLRAD4 LHFPL3 LHX2 LHX6 LIMCH1 LINGO1 LMO1 LMTK3 LPAR1 LPIN1 LRBA LRIG1 LRRC4C LRRC7 LSAMP LTBP1 LTBP4 LYRM4 MACROD1 MAD1L1 MAGI1 MAGI2 MAML2 MAML3 MAP2 MAP2K5 MAP6 MAPKAP1 MAPRE2 MAPT MAST4 MCC MCUB MDGA1 MED27 MEIS2 MGMT MKLN1 MMP2 MPPED1 MSI2 MSRA MVB12B MYO10 MYO1D MYT1 MYT1L NAV2 NBEA NBPF20 NCAM1 NCOR2 NDRG2 NDRG4 NDUFA10 NECTIN1 NEK6 NELL1 NELL2 NEO1 NEURL1 NFASC NFIA NFIB NFIC NFIX NGEF NHSL1 NKAIN1 NKAIN2 NKAIN3 NLRP1 NMNAT2 NOL4L NOS1 NOS1AP NPAS1 NPAS3 NR2F1 NR2F2 NRCAM NREP NRG1 NRG3 NRXN1 NRXN2 NRXN3 NTM NTN1 NTRK2 NTRK3 NXPH1 OBSCN OLFM1 OLFM2 OPCML OSBP2 OTX2 PAK5 PALLD PALM2AKAP2 PARD3 PARD3B PARVB PAX6 PBX1 PBX3 PCCA PCDH7 PCDH9 PCDHA1 PCDHA10 PCDHA11 PCDHA12 PCDHA13 PCDHA2 PCDHA3 PCDHA4 PCDHA5 PCDHA6 PCDHA7 PCDHA8 PCDHA9 PCDHGA1 PCDHGA10 PCDHGA11 PCDHGA12 PCDHGA2 PCDHGA3 PCDHGA5 PCDHGA6 PCDHGA7 PCDHGA8 PCDHGB1 PCDHGB2 PCDHGB4 PCDHGB6 PCDHGB7 PCDHGC3 PCP4 PCP4L1 PCSK2 PDE1C PDE2A PDE4A PDE4B PDE4D PDE4DIP PDGFRA PDIA6 PDZRN3 PDZRN4 PEPD PEX14 PFKFB3 PGBD5 PHACTR1 PHACTR3 PHLPP1 PIK3CD PIP4K2A PIP5K1B PITPNC1 PKNOX2 PLCB1 PLEC PLEKHA6 PLPPR1 PLXDC1 PLXNA2 PLXNA4 PLXNC1 POU2F2 PPARGC1A PPM1E PPP1R16B PPP2R2B PPP2R2C PPP2R3B PRDM16 PREX1 PRKAR1A PRKCA PRKCB PRKCZ PRKN PROX1 PRR5-ARHGAP8 PTCH1 PTN PTPN5 PTPRD PTPRG PTPRM PTPRN2 PTPRR PTPRS PTPRT PTPRZ1 QTMAN RAB11FIP4 RALGPS1 RAP1GAP2 RARA RARB RASGRF1 RBFOX1 RBFOX3 RCAN2 RELN RFX4 RGMA RGS10 RGS7 RGS9 RIMBP2 RIMS4 RIPOR2 RNF103-CHMP3 RNF220 ROBO1 RORB RPH3A RPTOR RSRP1 RSU1 RTN1 RUVBL1 RXRG RYR3 SCAPER SCGN SCHIP1 SCOC SCRG1 SDK1 SDK2 SEMA3F SEMA5A SEMA6A SEMA6D SEZ6L SEZ6L2 SH3BP5 SH3PXD2A SH3RF3 SHANK1 SHANK2 SHANK3 SHB SHISA6 SHISA7 SHISA9 SHTN1 SKAP2 SLC12A5 SLC1A2 SLC1A3 SLC1A6 SLC24A3 SLC35F1 SLC6A11 SLC7A8 SLC8A2 SLIT1 SMOC1 SMPD3 SMYD3 SNAP25 SND1 SNRPN SNTG1 SNX29 SOBP SORCS2 SORCS3 SORL1 SOX5 SOX6 SPATA13 SPECC1 SPEG SPHKAP SPOCK1 SPRED2 SPTBN1 SPTBN4 SRGAP3 SRRM3 SRRM4 SSBP3 ST18 ST8SIA5 STK32B STK32C STMN2 STON2 STOX2 STX8 SULF2 SUSD4 SVOP SYN3 SYNDIG1 SYNDIG1L SYNPR SYT1 SYT13 SYT7 TAB2 TACC2 TAFA5 TBC1D1 TBC1D16 TBC1D22A TBL1X TCF12 TCF4 TCF7L1 TCF7L2 TEAD1 TENM2 TENM3 TENM4 THRB TIAM1 TIAM2 TIMM23B TJP1 TLE1 TLE2 TLE3 TLE4 TMEM108 TMEM132B TMEM132C TMEM132E TMOD1 TMOD2 TMTC2 TNIK TNR TOX TOX2 TOX3 TRAPPC9 TRIM67 TRIM9 TRIO TSHZ3 TSNARE1 TSPAN9 TTC28 UNC5A UNC5B UNC5D UNC79 URI1 USP30 UST UVRAG VAT1L VAV2 VGLL4 VOPP1 VSTM2B VSTM2L VTI1A VWF WWOX WWTR1 XKR6 XYLT1 ZBTB16 ZBTB20 ZEB2 ZFHX3 ZFHX4 ZFP36L1 ZFP90 ZMIZ1 ZNF32 ZNF423 ZNF503 ZNF521 ZNF536 ZNF544 ZNF608 ZNF618
Column: NIHMS1653552-supplement-Table_S5.xlsx-Brain-FH
Caption: by these approaches across different tissue types reveals largely non-overlapping gene sets (Figure 4B; **Table S5**)

Genes (577): ABCA1 ABHD2 ABL1 ABL2 ACTBL2 ACTN1 ACTN4 ADAM12 ADAM19 ADAM9 ADAMTS12 ADAMTS14 ADAMTS6 ADAMTSL1 ADAT2 AFAP1 AGPAT4 AHI1 AHR AKAP12 AKAP13 AKR1E2 ALCAM ALPK2 AMIGO2 AMOTL1 ANGPT2 ANK3 ANKRD28 ANO6 ANXA2 ANXA5 APBB2 APH1B APOLD1 ARF6 ARHGAP17 ARHGAP18 ARHGAP29 ARHGAP31 ARHGAP32 ARHGAP42 ARID5B ARL4C ARSJ ASB1 ASB7 ATF7IP ATOX1 ATP10D ATP2B4 ATXN1 ATXN10 BACH1 BACH2 BASP1 BCAR1 BCAR3 BCL10 BCL6 BCL9L BDH1 BFSP1 BHLHE40 BMAL1 BNC2 BPGM BRD2 BTBD19 BTD CALD1 CALM2 CAMK1D CAPN2 CASP10 CAV1 CCDC121 CCDC3 CCDC34 CCDC80 CCDC93 CCDC97 CCL2 CCN1 CCN6 CD180 CD44 CDC42EP3 CDH11 CDH13 CDH2 CDK17 CDK6 CDKN2B CDNF CEBPD CFLAR CHMP1B CHSY1 CILK1 CLDN14 CLIP4 CLXN CNIH3 COL1A1 COL1A2 COL4A2 COL5A2 COL6A2 COL6A3 COL8A1 COPS8 CORO1C CPA5 CRADD CREB3L1 CREB3L2 CRIM1 CRISPLD2 CRYBB1 CSNK1A1 CSNK1A1L CSRNP1 CSRP1 CTAGE1 CTTNBP2NL CXCL2 CXXC5 CYB561 CYP24A1 DAB2 DCBLD1 DCBLD2 DCLK2 DCTD DDAH1 DDX10 DDX47 DGKI DIP2C DKK3 DLC1 DLD DLG1 DNAH5 DNMBP DPF3 DPYSL2 DPYSL3 DST DUSP1 E2F7 EBLN2 EDIL3 EFEMP1 EFNB2 EGFR EIF6 ELK3 EML1 EMP1 ENAH ENC1 EPHA2 EPHB2 ERRFI1 ESYT2 ETAA1 ETS1 ETV6 EVC EXT1 F2RL1 FAM120B FAM133B FANK1 FBN1 FEZ2 FGF20 FHL2 FILIP1L FLNB FN1 FNDC3B FNIP2 FOSB FOSL2 FOXK1 FOXL1 FRMD6 FRS2 FRYL FSTL1 GABRB1 GADD45A GALNT2 GAP43 GBE1 GDF6 GFPT2 GJA1 GLI2 GLIS1 GLIS3 GLRX GMPR GNA14 GPM6A GRB10 GREM1 GSTO2 GUCY1A2 HDAC9 HIC1 HIF1A HIPK2 HIVEP1 HIVEP2 HMGA2 HOXB2 HS1BP3 HS3ST3A1 HSF2BP HTR1D HYI ID3 IER3 IFFO2 IGF1R IL36R IL6 INHBA INSIG1 IQGAP1 IRAK2 IRF2BP2 IRS1 ITGA11 ITGAV ITGB1 ITGB3 ITGB5 ITGB6 ITPRID2 ITPRIP JAG1 JARID2 JMJD1C KANK1 KCNJ15 KCNMA1 KCTD4 KDM6B KIAA1217 KIRREL1 KIRREL3 KLF6 KLF7 KLF9 KLHL38 KRR1 KRT23 KRTAP2-2 LAMA4 LAMB1 LAMC1 LAYN LDLR LHFPL2 LIF LIMS1 LMNA LOX LOXL1 LPP LPXN LRIG1 LRIG3 LRRC17 LRRFIP1 LTBP1 LTBP2 LYPLAL1 LYST MACF1 MAFF MAFK MAP1B MAP3K4 MAP4K3 MAP4K4 MAP4K5 MAP7D1 MBNL1 MBNL2 MBP MCFD2 MCL1 ME3 MED15 MEF2C MEF2D MEX3B MICAL2 MID1 MLPH MMP16 MN1 MNT MRTFA MSI2 MSRB3 MT2A MTAP MTFP1 MTHFD1L MTMR2 MYH9 MYL12B MYO1E MYOCD MYOF NAA20 NAGLU NAV1 NAV2 NCAM2 NCOR2 NCS1 NDST1 NEDD4L NEDD9 NEK6 NEK7 NF2 NFATC2 NFIL3 NIBAN2 NID2 NIPAL4 NNMT NOTCH2 NOX4 NR2F1 NR2F2 NRG1 NRP1 NRP2 NTM NUAK1 NUAK2 ORMDL3 OSBPL9 OXCT1 OXR1 PALLD PALM2AKAP2 PANX1 PDCD1LG2 PDE4DIP PDE7B PDGFC PDGFRB PDHB PDLIM1 PDLIM4 PFDN1 PFKP PGM2 PGRMC2 PGS1 PHLDA1 PHLDB1 PHLDB2 PICALM PIGC PIGV PIM1 PISD PITRM1 PJA2 PLAU PLD1 PLOD2 PLS3 PLXDC2 PMEPA1 POMT2 PPFIBP1 PPP1R3B PPP2R1B PREP PRICKLE2 PRL PROM1 PRPF18 PRR16 PRRX1 PRSS23 PTHLH PTK7 PTN PTPN14 PTPRB PTPRE PTPRO PXDN PXN QTMAN R3HCC1 RAI14 RAPH1 RARB RARRES1 RASA3 RASAL2 RASSF8 RBBP8 RBMS1 RBMS3 RCAN1 RCL1 REEP3 RERE RFTN1 RGMB RGS13 RGS3 RIN2 RND3 RNF121 RNF145 RNF19B RNF216 ROS1 RSU1 RUNX1 RUNX2 RUSC2 S100A10 S100A2 SACS SAMD4A SASH1 SCAND1 SCHIP1 SDC4 SDCCAG8 SEMA5A SERP2 SERPINE1 SERPINH1 SETD5 SGK1 SGPL1 SH3BP4 SH3RF1 SHB SHC3 SHROOM3 SIPA1L3 SLC15A4 SLC16A12 SLC38A2 SLC38A6 SLC44A3 SLC4A7 SMAD3 SMAD7 SMG6 SMURF2 SMYD3 SNAI2 SNTG1 SNX19 SNX33 SOX6 SPARC SPHK1 SPOCK1 SPP2 SPTBN1 SRP9 SSH1 SSR3 ST6GAL2 STARD13 STK17A STK38L STK40 STRA6 STX10 SULF1 SUSD1 SVIL SYNJ2 SYT14 TAGLN2 TANC1 TARBP1 TARS1 TBC1D4 TBL1XR1 TBX18 TCF4 TEAD1 TES TFPI TGFB2 TGFBI TGIF1 THSD4 THUMPD2 TM4SF1 TM4SF4 TMEM156 TMEM170B TMEM212 TMEM217 TMEM44 TMTC3 TNFAIP1 TNFRSF19 TNFRSF1A TNFSF10 TNFSF18 TNIP1 TNS3 TPCN1 TPM1 TRAF3IP2 TRAK1 TRAM2 TRDMT1 TRIO TSHZ3 TSPAN5 TSPYL5 TTPAL TXN2 UACA UBC UBE2D3 UBE2H UMODL1 USP40 UST VAMP3 VCAM1 VEGFC VGLL3 VGLL4 VIM VPS53 WDSUB1 WEE1 WNT2B WNT5A WWTR1 YEATS4 ZBED11 ZBTB17 ZBTB20 ZBTB38 ZC3H15 ZC3H4 ZDHHC7 ZFHX3 ZFP36L1 ZFPM1 ZMIZ1 ZMYND8 ZNF217 ZNF532 ZNF608 ZNF703 ZNF778
Column: NIHMS1653552-supplement-Table_S5.xlsx-Brain-SE
Caption: by these approaches across different tissue types reveals largely non-overlapping gene sets (Figure 4B; **Table S5**)

Paper: PMC7781436 (part 1 of 3)
